Gene lists read by software from the paper's tables and supplementary files (Rummagene). Names were converted to human gene symbols, whatever the organism studied; row order is not kept.

Genes (28): ABAT, ABCD1, ABHD3, ACADM, ACAP1, ACP5, ACTN4, ADAM28, ADAMTS3, ADRM1, AICDA, AIF1, AIM2, AKT3, ASB2, ASGR2, ATM, B3GAT1, BTN2A2, CBX6, CCL3L1, CCR2, CD22, CD70, CREB5, CYP27A1, GIPR, IL17A
Column: 41598_2025_222_MOESM2_ESM.xlsx-Table_S1-Unnamed_1

Genes (27): ADAM12, AHCYL1, AHNAK, AHSA1, APOL3, AQP9, AXL, BIRC3, C1QC, CASP3, CCL1, CCNA2, CD101, CD14, CD180, CD72, CDA, CDK5R1, CFP, CPA3, CSRP2, CYBB, DAB2, DDX55, IL17RA, SMCO4, TBX21
Column: 41598_2025_222_MOESM2_ESM.xlsx-Table_S1-Unnamed_2

Genes (27): ADAM8, ADCY9, ALDH1A2, ARHGAP10, ASGR1, BRIP1, BST2, BTN3A2, C1GALT1C1, C2CD4A, C5orf15, CAPG, CASQ1, CCL14, CD109, CD2, CD79B, CDKN3, CHST15, CLEC5A, CMA1, DAPK1, DDX17, DYRK2, IRAG2, NIBAN3, PDCD1
Column: 41598_2025_222_MOESM2_ESM.xlsx-Table_S1-Unnamed_3

Genes (28): AHCYL2, ALDH3A2, AQP3, ATP10D, BCL6, BLK, C1orf54, C2CD4B, CCL20, CCL23, CCL3L3, CCT6B, CD1D, CD300E, CD86, CDH2, CDHR1, CLCN5, CNPY3, CTSG, DLC1, F13A1, FCRL1, FOSB, FOXP3, HIGD1A, RPL37A, S100A12
Column: 41598_2025_222_MOESM2_ESM.xlsx-Table_S1-Unnamed_4

Genes (28): ALCAM, ALDH9A1, APOBEC3A, ARHGAP15, C3AR1, CA2, CARD8, CCL26, CCL4, CD19, CD200, CD207, CD37, CNPY4, CRTAM, CXCR4, DARS1, DCAF12, DNAJC12, ENPP1, FCER1G, FCRL3, IDH3A, ITGA4, NOTCH3, PGGHG, RRP12, UPK3A
Column: 41598_2025_222_MOESM2_ESM.xlsx-Table_S1-Unnamed_5

Genes (28): ACTG1, AKR7A3, ALOX15, B3GALNT1, BMI1, CASP5, CCL18, CCL5, CCR5, CD300LB, CD302, CD3D, CD83, CPM, CREB1, CSF2RA, DOCK9, DRC2, DUSP6, DYNLL1, FCER1A, FCGR2A, FCGR3B, FCRL5, GPR183, IL3RA, L1CAM, MS4A1
Column: 41598_2025_222_MOESM2_ESM.xlsx-Table_S1-Unnamed_6

Genes (28): AMT, ANXA5, ATP5F1B, BBS12, BZW2, CCNB1, CD160, CD209, CD3E, CD84, CEACAM3, CNR1, CRTC2, CTSZ, EXOSC9, FCGR2B, FCN1, FCRL4, FCRLA, FGF7, GNAI1, GPR137B, GPRC5C, LIPA, MAGED1, MMP25, NR4A3, TNFRSF17
Column: 41598_2025_222_MOESM2_ESM.xlsx-Table_S1-Unnamed_7

Genes (26): ARL1, ATP5MG, ATP6V1B2, BST1, CCR7, CD33, CD3G, CD55, CD63, CNR2, CRTC3, CXCL1, EZH2, FCGR3A, FGF2, FKBP4, FTL, GRIN1, HAL, HDAC9, IL17C, LAMP3, LRP1, MYC, NUCB2, ST3GAL6
Column: 41598_2025_222_MOESM2_ESM.xlsx-Table_S1-Unnamed_8

Genes (28): ATIC, ATP6V1A, CD151, CD36, CD69, CFL1, CFLAR, COL4A1, CSF2, CYTH1, DEPDC5, DUSP2, EIF1, FERMT3, GDE1, GLUD1, GNG7, GPR18, HDGFL2, HLA-DQA1, HLA-E, HSPA6, IL17F, INKA2, LRRC42, NRP2, OFD1, RUNX2
Column: 41598_2025_222_MOESM2_ESM.xlsx-Table_S1-Unnamed_9

Genes (28): ATP5F1A, BCL2L1, CD47, CD8A, CDK5, CEBPA, CMKLR1, CYLD, DAXX, DAZAP2, EIF4A1, ESCO2, FFAR2, GM2A, GPSM3, HVCN1, IL17RC, IL34, ITGA9, KLRC1, KRT86, MARCO, MICAL3, OGT, OSBPL1A, PDE6C, PORCN, SORL1
Column: 41598_2025_222_MOESM2_ESM.xlsx-Table_S1-Unnamed_10

Genes (28): ADA2, C1QB, CAPZA1, CD48, CETN3, CTBS, DAPP1, DGKH, ELMO2, ETS1, FPR1, FUT4, GUSB, IL10RB, IL17RE, IL18BP, MAK, MLST8, MMP12, NCOA4, PDE4B, PDIA4, PKD2L2, PSMC4, RNASE3, RUBCN, SOX5, SPIB
Column: 41598_2025_222_MOESM2_ESM.xlsx-Table_S1-Unnamed_11

Genes (27): CD52, CLEC10A, CSE1L, CXCR1, DLL4, ELMOD3, EXO1, FCRL6, FPR2, FYN, GPR65, HLA-DOB, ICAM2, IL1RN, IL23A, IL4R, KLRF1, LILRA5, MNDA, NCF1, NEFL, PHLDA1, S100A4, SERTAD2, SNURF, STAT5A, UPP1
Column: 41598_2025_222_MOESM2_ESM.xlsx-Table_S1-Unnamed_12

Genes (26): CD53, CLEC4A, DPYD, ENTPD5, EXOC6, FLT3LG, FRAT2, GEMIN6, GLIPR1, HIVEP2, IL21R, IL32, IL5RA, ILDR1, ITGAL, LGALS1, MRC1, NOL11, PDGFRL, PLA2G4A, RDX, SIGLEC8, SIRPA, SPCS3, STAT5B, STEAP4
Column: 41598_2025_222_MOESM2_ESM.xlsx-Table_S1-Unnamed_13

Genes (28): CCNA1, CD59, CSF1R, ERBB3, GNLY, GPR27, GSS, GZMM, IARS1, ITGAM, KIR2DS1, LAMP2, LONRF3, MAPK7, MARCKSL1, METTL21A, MGAM, MS4A6A, NTRK1, P2RY10, P2RY14, PNOC, PTGS1, RAB27B, RRAGD, SLC6A4, TLR9, TMED2
Column: 41598_2025_222_MOESM2_ESM.xlsx-Table_S1-Unnamed_14

Genes (27): BTNL8, C5AR2, CD6, CEACAM8, CTSS, DACH1, ENG, F11R, FCRL2, GPT2, HAPLN3, IFITM2, ITK, KIR2DS2, KLHL7, LILRB5, MBP, PARVG, PELO, PTGS2, RARA, RBMS3, REPS1, SH2D6, SP100, TACSTD2, TOGARAM2
Column: 41598_2025_222_MOESM2_ESM.xlsx-Table_S1-Unnamed_15

Genes (26): BACH2, CD68, CLIC2, CXCR2, DAPK2, EGR3, FCAR, GZMA, HLA-DMB, INPP5F, ITGB1, KIF11, KIR2DS5, KLRG1, KRT80, MMP15, NOS2, PLEK, PSAP, RNASE2, RNF125, RNF128, SCG2, SYNM, TNIP2, TXNIP
Column: 41598_2025_222_MOESM2_ESM.xlsx-Table_S1-Unnamed_16

Genes (26): ABCA1, ADGRE3, CAVIN2, CD7, COX7A2L, CR2, CYRIA, DPP4, GZMH, HLA-DPA1, HSPA4, IGF1, ITGB2, KNTC1, LAMC1, MS4A2, PILRA, PNPLA6, PRSS23, PTGER2, RAB38, SIGLEC1, SRA1, STAP1, TMPRSS3, TNFRSF10C
Column: 41598_2025_222_MOESM2_ESM.xlsx-Table_S1-Unnamed_17

Genes (23): ABCB1, BASP1, CD96, CREB3L4, FASLG, GATA3, GZMK, HLA-DPB1, HSPB6, ITGA2B, KLF5, LCORL, LRRC32, NUF2, PLAU, PTGES2, PTGIR, SIGLEC14, TAGAP, TCL1A, TMBIM6, TNFRSF11A, TNFRSF6B
Column: 41598_2025_222_MOESM2_ESM.xlsx-Table_S1-Unnamed_18

Genes (23): ADAMTS12, AKNA, BIRC5, CFHR3, CSF1, CSF3R, FCGR1A, GABARAP, IFI16, IGSF6, IL2RB, ISM2, LMNB1, LSP1, MC5R, PQBP1, PRC1, S100A8, SIGLEC6, ST8SIA4, TOX4, TREM1, ZCCHC2
Column: 41598_2025_222_MOESM2_ESM.xlsx-Table_S1-Unnamed_19

Genes (21): ANK1, ARHGAP25, CDC25C, CHRM3, CSNK2A2, FN1, GPX1, HK3, ITIH2, LCK, LIME1, MICA, NDUFB9, PSAT1, S100A9, SLC18A2, STAB1, TAL1, TEX264, TREML1, UBA52
Column: 41598_2025_222_MOESM2_ESM.xlsx-Table_S1-Unnamed_20

Genes (20): AMPD2, ANKRD22, CCL21, CDC7, CLEC7A, CSTA, FSTL1, IKZF1, KDM4C, KRT23, LTK, MPL, MPZL1, NCAM1, PKM, RGS1, RHOA, TFEC, ULBP1, VNN1
Column: 41598_2025_222_MOESM2_ESM.xlsx-Table_S1-Unnamed_21

Genes (18): B3GALT2, CD27, CENPF, CLTB, COL23A1, CSTB, FABP1, FES, FUCA1, KIR2DS4, NCR2, NFKBIA, NKG7, PROK2, RTKN2, SFXN3, SLC25A37, TIPIN
Column: 41598_2025_222_MOESM2_ESM.xlsx-Table_S1-Unnamed_22

Genes (18): C1orf162, CAMTA1, CD38, COL4A4, CTPS1, CXCR6, FABP5, GBP3, KIRREL3, NPL, NRP1, PIK3IP1, RALB, SAMSN1, SETD7, SIRPG, TNFSF14, TPK1
Column: 41598_2025_222_MOESM2_ESM.xlsx-Table_S1-Unnamed_23

Genes (17): CCR9, CLEC17A, COL5A3, CTSD, DHFR, FADD, FZD2, GLS2, PDCD1LG2, PTRH2, RETNLB, SDCBP, SELL, SIK1, SMAD4, TREML4, UQCRB
Column: 41598_2025_222_MOESM2_ESM.xlsx-Table_S1-Unnamed_24

Genes (17): CD40, CLEC9A, DAB1, EVI5, FST, GASK1B, GRB2, MFAP3L, NFATC2IP, PDCD6, RNF141, STX4, TIMM13, TRAT1, TRIB2, USP9Y, VNN2
Column: 41598_2025_222_MOESM2_ESM.xlsx-Table_S1-Unnamed_25

Genes (14): DLEU7, GATA2, GSTA4, HNMT, LST1, MICB, MINPP1, PRDX1, PTGDR2, SEC14L1, TRADD, WIPF1, XPO6, ZAP70
Column: 41598_2025_222_MOESM2_ESM.xlsx-Table_S1-Unnamed_26

Genes (13): BCL2, CLEC4C, DOC2B, GMPR, HELLS, IFT80, KIR2DL1, MSRB1, RAE1, RPS24, SLC15A3, VIM, ZCRB1
Column: 41598_2025_222_MOESM2_ESM.xlsx-Table_S1-Unnamed_27

Genes (11): CD4, CDC5L, EMP1, EMP3, HDC, IL26, KIR2DL3, RAET1E, RPS7, TNFAIP2, XRCC6
Column: 41598_2025_222_MOESM2_ESM.xlsx-Table_S1-Unnamed_28

Genes (10): CD300LF, F12, FGF18, HEY1, KIR3DL1, LAIR2, NME8, RPS9, SIGLEC7, UBD
Column: 41598_2025_222_MOESM2_ESM.xlsx-Table_S1-Unnamed_29

Genes (9): ABTB1, ACTR3, DBNL, FRMD4A, FURIN, FUT5, HOXA1, KIR3DL2, SIGLEC9
Column: 41598_2025_222_MOESM2_ESM.xlsx-Table_S1-Unnamed_30

Genes (9): CCL13, CRYBB1, FZR1, GAB3, HS2ST1, KLHL21, NCR1, RAB1A, TYRO3
Column: 41598_2025_222_MOESM2_ESM.xlsx-Table_S1-Unnamed_31

Genes (7): CHST12, FOSL1, GATM, HRH1, HS3ST1, PHRF1, SLA
Column: 41598_2025_222_MOESM2_ESM.xlsx-Table_S1-Unnamed_32

Genes (7): BCL11B, CLIC3, GFPT2, HLA-DQA2, IGFBP5, TSLP, WNT5B
Column: 41598_2025_222_MOESM2_ESM.xlsx-Table_S1-Unnamed_33

Genes (6): CDH3, GPR25, IVNS1ABP, KANK2, SIGLEC5, SLC7A7
Column: 41598_2025_222_MOESM2_ESM.xlsx-Table_S1-Unnamed_34

Genes (6): GREM2, KIR2DL2, LDB3, MYL6B, SLAMF9, SPP1
Column: 41598_2025_222_MOESM2_ESM.xlsx-Table_S1-Unnamed_35

Genes (37): ACACB, ADAMTS18, ADGRG6, ANKS1B, BNC2, CCT8L2, CECR2, CEP128, DNAH10, DOK6, FAM47B, FMR1, KMT2C, LTN1, NAALAD2, NDST3, NTRK2, OR14I1, OR2T27, PKD1L1, POM121L12, RSF1, SAGE1, SEMA5A, SLC4A10, SLC5A11, SPATA31D1, SPRY3, ST6GALNAC3, TBX18, THSD7B, TPH2, UGGT2, UNC13A, USP13, VPS13D, WDR87
Column: 41598_2025_222_MOESM2_ESM.xlsx-Table_S7-Table_S7_Co-mutation_and_mutual_exclusion_of_38_prognostic_genes_in_SCLC; 41598_2025_222_MOESM2_ESM.xlsx-Table_S7-Unnamed_1

Paper: PMC12050310
